Paper: PMC7803256
Source: Rummagene, which extracts columns of genes from supplementary tables. Genes are given as human symbols even where the study used another organism, and not in the table's order.

Column: BMRI2020-2768403.nxml--Targets
Caption: (in particular, the hubs and the functional nodes) such as TP53, BCL2, and CDKN1A. **Table 2**  Action view of predicted, functional protein targets (related to diabetes) of Viola odorata retrieved via STITCHCCND1CCND3CDKN2ARB1CDKN1BCDKN1AIL6RBCL2L11CCND2CDKN2BIsoproterenolBADBECN1CDKN2CTP53BIKIL6STProgesteroneBAXMifepristone
Genes (14): CTSD, PGR, AKR1B1, ADRB2, IL6, LPL, CHRM2, NR3C2, LTA4H, CDK4, ADRA2A, BCL2, IL1B, CHRM3

Column: BMRI2020-2768403.nxml--Targets_1
Genes (14): CCND3, CDKN2A, PTGS2, RXRA, CCND1, ADRB1, CDKN1B, GSTP1, CDKN1A, PTGS1, ALOX5, ADRA1D, ADRA2B, RB1

Column: BMRI2020-2768403.nxml--Targets_2
Genes (11): IL6R, TP53, BECN1, CDKN2B, BIK, BAX, CDKN2C, BAD, CCND2, IL6ST, BCL2L11

Column: BMRI2020-2768403.nxml--Proteins
Genes (17): TP53, CCND1, CDKN2A, RB1, IL6ST, CDKN2B, BAX, CDKN1B, CDKN2C, IL6R, CCND3, BAD, CCND2, BECN1, BCL2L11, BIK, CDKN1A
